Paper: PMC5372377
Gene lists read by software from the paper's tables and supplementary files (Rummagene). Names were converted to human gene symbols, whatever the organism studied; row order is not kept.

Column: main.nxml--Genetic_marker
Caption: Meta analysis results of seven genetic markers are listed in **Table 2**  Meta analysis results of seven genetic markersK-rasCOX-2p53APCDCCPTENWWOX
Genes (5): DCC, APC, WWOX, PTEN, PTGS2
